Paper: PMC4098787
Source: Rummagene, which extracts columns of genes from supplementary tables. Genes are given as human symbols even where the study used another organism, and not in the table's order.

Column: 1742-4690-11-29-S1.pdf-0-ID
Caption: SAMHD**1**  Additional file 1Contains supplementary Table S1 and supplementary figures S1-S10 with supporting data to the main figures  Click here for file
Genes (7): KPNA1, KPNA2, KPNA3, KPNA4, KPNA5, KPNA6, KPNB1
